Source: Rummagene, which extracts columns of genes from supplementary tables. Genes are given as human symbols even where the study used another organism, and not in the table's order.

Genes (31): ABCB1 ATM CALR CAV1 CDH1 CDKN1A CEBPA DNMT1 DNMT3A DNMT3B EED EZH2 HDAC1 HIF1A HMGA2 HSP90B1 LDHA LIN28A MCL1 MEF2C MYC NFKB1 PCNA RELA RELB SUZ12 TERT TNF TNFRSF1A TP53 WT1
Column: Table1.docx-0-Gene
Caption: Click here for additional data file

Paper: PMC9039054
